Gene lists read by software from the paper's tables and supplementary files (Rummagene). Names were converted to human gene symbols, whatever the organism studied; row order is not kept.

Genes (5): ADH1C ALDH1A1 ADH1B CYP2E1 ADH4
Column: 12864_2024_10516_MOESM1_ESM.pdf-0-Unnamed_0

Paper: PMC11184718
